Source: Rummagene, which extracts columns of genes from supplementary tables. Genes are given as human symbols even where the study used another organism, and not in the table's order.

Genes (4): PNMA6A, PNMA2, PNMA3, PNMA1
Column: pgen.1010005.s016.xlsx-Sheet1-Group
Caption: The immune-related GO terms were also detected for other clustering groups, MA5 and TP8 (**S4**)  GO analysis for MA clustering group.Top 15 (or less) of the GO terms (GOTERM_BP_DIRECT category) enriched to each clustering group of MA system were listed. Numbers of the genes belonging to the GO terms, rates among the genes of each clustering group, and p-values of enrichments were indicated.(XLSX)  Click here for additional data file

Paper: PMC9612818
